Paper: PMC7398379
Gene lists read by software from the paper's tables and supplementary files (Rummagene). Names were converted to human gene symbols, whatever the organism studied; row order is not kept.

Column: 12935_2020_1461_MOESM1_ESM.docx-0-Genes
Caption: s, then 60 °C for 30 s. PCR primers are listed in Additional file **1**  Additional file 1: Table S2. PCR primers of the identified key genes
Genes (7): PLK4, MYO1F, RAC1, NCKIPSD, CALM1, WAS, WIPF1
